Paper: PMC5818276
Gene lists read by software from the paper's tables and supplementary files (Rummagene). Names were converted to human gene symbols, whatever the organism studied; row order is not kept.

Column: 10-1055-s-0038-1624574.nxml--Level
Caption: each level of instrumentation and showed no significant difference between the two groups ( **Table 3**)  Each level instrumentationC3C4C5C6C7Total
Genes (5): C3, C4A, C5, C6, C7
